Paper: PMC9233348
Gene lists read by software from the paper's tables and supplementary files (Rummagene). Names were converted to human gene symbols, whatever the organism studied; row order is not kept.

Column: main.nxml--IL_type
Caption: addition, the effects that ILs and miRNAs have on each other have been investigated (**Table 2**)  ILsIL-1IL-2IL-4IL-6IL-7IL-8IL-10IL-17IL-21IL-23IL-27IL-33
Genes (8): IL27 IL7 IL17A IL6 IL1B IL2 IL10 IL4
